Paper: PMC12071701
Gene lists read by software from the paper's tables and supplementary files (Rummagene). Names were converted to human gene symbols, whatever the organism studied; row order is not kept.

Column: cells-14-00626.nxml-Table_3-Enzyme
Genes (22): AICDA, NSUN2, MRM1, CTU1, NAT10, FTO, TRMT10B, TRMT10C, DIMT1, TRMT112, METTL1, TRMT61A, ALKBH8, ALKBH1, TRMO, APOBEC1, ADARB1, PUS1, ADAT3, TRMT10A, ADAT2, TRDMT1
